Gene lists read by software from the paper's tables and supplementary files (Rummagene). Names were converted to human gene symbols, whatever the organism studied; row order is not kept.

Genes (14): ADNP ARID1B ASH1L CHD2 CHD8 CTNND2 DYRK1A HDAC5 MECP2 MYT1L POGZ PTEN RELN SETD5
Column: 41592_2023_2017_MOESM15_ESM.xlsx-Extended_Data_Fig_8a-Perturbation; 41592_2023_2017_MOESM7_ESM.xlsx-5a-Perturbation; 41592_2023_2017_MOESM7_ESM.xlsx-5e-Perturbation
Caption: **Source data**  Statistical source data

Genes (14): CDK4 CNTN2 CRABP2 DPYSL3 DRAXIN HDAC2 ITM2C MAP1B MAP2 NEFL NES STMN2 TP53 ZEB2
Column: 41592_2023_2017_MOESM15_ESM.xlsx-Extended_Data_Fig_8b-Gene_ID; 41592_2023_2017_MOESM15_ESM.xlsx-Extended_Data_Fig_8b-Gene_name; 41592_2023_2017_MOESM15_ESM.xlsx-Extended_Data_Fig_8d-Gene_name; 41592_2023_2017_MOESM15_ESM.xlsx-Extended_Data_Fig_8d-Gene_ID; 41592_2023_2017_MOESM15_ESM.xlsx-Extended_Data_Fig_8e-Gene_name; and 9 more
Caption: **Source data**  Statistical source data

Genes (6): ADNP ARID1B ASH1L CHD2 PTEN SETD5
Column: 41592_2023_2017_MOESM15_ESM.xlsx-Extended_Data_Fig_8c-Perturbation
Caption: **Source data**  Statistical source data

Genes (20): ARID1A BTLA CBLB CD3D CD5 CDKN1B DGKA DGKZ ELOB HAVCR2 LAG3 LCP2 MEF2D PDCD1 RASA2 SOCS1 STAT6 TMEM222 TNFRSF9 VSIR
Column: 41592_2023_2017_MOESM13_ESM.xlsx-Extended_Data_Fig_6a-Perturbation; 41592_2023_2017_MOESM13_ESM.xlsx-Extended_Data_Fig_6b-Perturbation; 41592_2023_2017_MOESM5_ESM.xlsx-Fig3a-Perturbation; 41592_2023_2017_MOESM6_ESM.xlsx-Fig4a-Perturbation
Caption: **Source data**  Statistical source data

Genes (12): CCR7 CD44 CENPF GZMB IFNG IL2RA IL7R ITGAL MKI67 TNFRSF18 TOPBP1 XCL1
Column: 41592_2023_2017_MOESM13_ESM.xlsx-Extended_Data_Fig_6c-Gene_ID; 41592_2023_2017_MOESM13_ESM.xlsx-Extended_Data_Fig_6c-Gene_name; 41592_2023_2017_MOESM13_ESM.xlsx-Extended_Data_Fig_6d-Gene_name; 41592_2023_2017_MOESM13_ESM.xlsx-Extended_Data_Fig_6d-Gene_ID; 41592_2023_2017_MOESM13_ESM.xlsx-Extended_Data_Fig_6e-Gene_name; and 9 more
Caption: **Source data**  Statistical source data

Genes (1479): ABI3 ABLIM1 ABRACL ACAP1 ACAP2 ACP5 ACTB ACTG1 ACTN1 ACTR1B ACTR3 ADA ADD3 ADGRE5 ADK AGFG1 AGK AHI1 AIF1 AK2 AKIP1 AKR1A1 AKR1B1 ALDOA ALDOC ALOX5AP ANAPC11 ANAPC15 ANAPC16 ANK3 ANKRD36C ANKZF1 ANP32B ANP32E ANTKMT ANXA1 ANXA2 ANXA2R ANXA5 ANXA6 AP2M1 AP2S1 APEX1 APOBEC3C APRT AQP3 ARF6 ARHGAP10 ARHGAP11A ARHGAP25 ARHGAP45 ARHGDIB ARID5A ARID5B ARL16 ARL2 ARL3 ARL4C ARL6IP1 ARLN ARMH1 ARPC1B ARPC2 ARPC3 ARPC4 ARPC5 ARRB2 ASB2 ASF1B ASPM ATAD2 ATAD5 ATF4 ATOX1 ATP1A1 ATP2B1 ATP5F1C ATP5F1E ATP5IF1 ATP5MC1 ATP5MC2 ATP5MC3 ATP5MF ATP5MG ATP5MK ATP5PD ATP5PF ATP5PO ATP6V0E1 ATP6V1G1 AURKA AURKB B2M B4GALT1 BABAM1 BANF1 BARD1 BATF BATF3 BAX BBC3 BBLN BCL2 BCL2L1 BCL2L12 BCL9L BEX2 BEX3 BHLHE40 BID BIN1 BIN2 BIRC3 BIRC5 BLOC1S1 BLVRA BLVRB BNIP3 BNIP3L BRCA1 BRCA2 BRD8 BRK1 BST2 BTF3 BTG1 BTG2 BTG3 BUB1 BUB1B BUB3 BZW1 C12orf57 C12orf75 C16orf54 C19orf53 C1QBP C1orf162 C1orf56 C20orf204 C21orf58 C6orf62 C9orf78 CALHM2 CALM1 CALM2 CALM3 CALR CAMK1 CAMK4 CAP1 CAPG CAPN2 CAPZA1 CAPZB CARD19 CARHSP1 CARS1 CAST CAVIN3 CBLL1 CBR3 CBX1 CBX5 CBX6 CCDC107 CCDC141 CCDC167 CCDC18 CCDC28B CCDC34 CCDC50 CCDC6 CCDC69 CCDC85B CCDC86 CCL1 CCL3 CCL3L3 CCL4 CCL4L2 CCL5 CCNA2 CCNB1 CCNB2 CCND2 CCND3 CCNF CCR7 CCT8 CCZ1 CCZ1B CD164 CD2 CD226 CD247 CD27 CD38 CD3D CD3G CD44 CD47 CD48 CD52 CD53 CD55 CD59 CD63 CD7 CD70 CD74 CD79A CD82 CD8A CD8B CD9 CD96 CD99 CDC20 CDC25B CDC27 CDC42 CDC42EP3 CDC42SE1 CDCA2 CDCA3 CDCA4 CDCA5 CDCA7 CDCA8 CDIP1 CDK1 CDK2AP2 CDK5RAP2 CDK6 CDKN2C CDKN2D CDKN3 CDT1 CEBPD CEMIP2 CENPA CENPE CENPF CENPH CENPK CENPL CENPM CENPN CENPU CENPV CEP135 CEP152 CEP55 CEP78 CFL1 CFLAR CHCHD10 CHCHD2 CHD3 CHMP4B CHMP7 CHST12 CIAO2B CIB1 CIP2A CIRBP CISH CITED2 CKAP2 CKAP2L CKAP5 CKLF CKS1B CKS2 CLDND1 CLEC2B CLIC1 CLIC3 CLK3 CLMB CLSPN CMC1 CMSS1 CMTM3 CMTM6 CMTM7 CNN2 CNOT9 CNTRL COL6A2 COMMD8 COPE CORO1A CORO1B CORO7 COTL1 COX17 COX4I1 COX5A COX6A1 COX6B1 COX6C COX7A2 COX7A2L COX7B COX7C COX8A COXFA4 CPM CPNE1 CPNE2 CRBN CREM CRTAM CSF2 CSGALNACT1 CSTB CTCF CTLA4 CTNNB1 CTSC CTSD CTSW CUTA CXCL10 CXCR3 CXCR4 CYB5A CYBA CYCS CYLD CYP1B1 CYTH1 DARS1 DBF4 DBI DCAF7 DCK DCP2 DCTN3 DCTPP1 DDB2 DDHD1 DDIT4 DDT DDX21 DDX24 DDX39A DDX41 DDX5 DEK DENND10 DEPDC1 DEXI DGCR6L DGUOK DHCR7 DHFR DHRS3 DIAPH3 DLGAP5 DNAJA1 DNAJC9 DNMT1 DNMT3A DNPH1 DOK2 DPEP2 DPP4 DSTN DUSP10 DUSP2 DUSP4 DUT DYNC2I2 DYNLL1 DYRK2 E2F1 EBP ECHS1 EDF1 EED EEF1A1 EEF1B2 EEF1D EEF1E1 EGLN1 EIF1 EIF2S3 EIF3A EIF3E EIF3K EIF3L EIF4A2 EIF5A EIF5AL1 ELF1 ELL2 ELOB EMB EMC9 EMP3 ENO1 ENSA ENTPD1 ENY2 EPB41 EPB41L2 EPHX2 EPS8L2 ERG28 ERO1A ERP29 ESCO2 ESD ESYT1 ETFB ETS1 EVA1B EVI2B EVL EXOC2 EZH2 EZR FABP5 FADS1 FADS2 FAM107B FAM111A FAM162A FAM3C FAM89B FANCD2 FANCI FAU FBXO5 FCER1G FCMR FDFT1 FDPS FDX1 FDXR FEN1 FGFBP2 FGFR1 FIBP FKBP11 FKBP1A FKBP2 FKBP4 FKBP5 FKBP8 FLNA FLOT1 FLT3LG FOXP1 FTH1 FTL FUOM FURIN FUT7 FUT8 FXN FXYD5 FYB1 FYN G2E3 GADD45A GALM GALNT2 GAPDH GATA3 GBP2 GBP4 GBP5 GCAT GCHFR GGH GIMAP1 GIMAP2 GIMAP4 GIMAP7 GINS2 GLO1 GLRX GLUL GMFG GNAI2 GNG5 GNL3 GNLY GNPTAB GPATCH4 GPI GPR155 GPR183 GPR65 GPR68 GPRIN3 GPSM3 GPX1 GPX4 GRAMD1A GRAP2 GRB2 GRHPR GRK6 GSTK1 GSTP1 GTF2H2 GTF2I GTF3A GTSE1 GUK1 GZMA GZMB GZMH GZMK H1-10 H1-2 H1-3 H1-4 H1-5 H2AC20 H2AX H2AZ1 H2AZ2 H3-3A H3-3B H4C3 HACD1 HAGHL HAPLN3 HAUS8 HAVCR2 HCST HDAC7 HDGFL3 HELLS HERPUD1 HIF1A HILPDA HINT1 HIRIP3 HJURP HLA-A HLA-B HLA-C HLA-DMA HLA-DMB HLA-DPA1 HLA-DPB1 HLA-DQA1 HLA-DQB1 HLA-DRA HLA-DRB1 HLA-DRB5 HLA-E HLA-F HMCES HMGA1 HMGB1 HMGB2 HMGB3 HMGCS1 HMGN1 HMGN2 HMGN3 HMMR HMOX2 HNRNPA1 HNRNPA2B1 HNRNPA3 HNRNPC HNRNPD HNRNPF HNRNPH1 HNRNPK HNRNPLL HNRNPM HNRNPU HOPX HP1BP3 HPGD HRH2 HSD17B11 HSH2D HSP90AA1 HSP90AB1 HSP90B1 HSPA5 HSPB1 HSPD1 HSPE1 HTRA2 HVCN1 HYCC1 ICAM2 ICOS ID2 ID3 IDH2 IER2 IER3 IER5 IFI16 IFI27L1 IFI27L2 IFITM2 IFNAR2 IFNG IGFBP4 IKBIP IKZF3 IL10RA IL17RA IL21R IL27RA IL2RA IL2RB IL2RG IL32 IL4R IL6ST IL7R IMPDH2 INPP4B INPP5F INSIG1 INSIG2 IPCEF1 IQGAP2 IRAG2 IRF1 IRF2BP2 IRF4 ISCU ISG15 ISG20 ITGA1 ITGA4 ITGAE ITGAL ITGB1 ITGB2 ITGB7 ITK ITM2A ITM2B ITM2C ITPA ITPR1 IVNS1ABP JAK1 JAKMIP1 JAML JPT1 JUN JUNB JUND KCNN4 KDSR KIAA0040 KIF11 KIF14 KIF15 KIF20B KIF21A KIF22 KIF23 KIF2A KIF2C KIF3B KIF4A KIF5B KIFC1 KLF13 KLF2 KLF3 KLRB1 KLRC1 KLRC2 KLRC4 KLRD1 KNL1 KNSTRN KPNA2 KRAS KRT10 KRT7 LACTB LAG3 LAGE3 LAIR1 LAMTOR2 LAMTOR4 LAPTM5 LAT LBH LBR LCK LCP1 LCP2 LDHA LDHB LDLRAD4 LDLRAP1 LEPROTL1 LGALS1 LGALS3 LGALS9 LIG1 LIMD2 LITAF LMNA LMNB1 LMNB2 LRR1 LRRC75A LRRCC1 LRRFIP1 LSM3 LSM4 LSM5 LSM7 LSP1 LST1 LTB LY6E LYAR LYSMD2 LYST MACROH2A1 MAD1L1 MAD2L1 MAD2L2 MAF MAGEF1 MAL MANF MAP2K2 MAP2K3 MAP3K8 MAP4K1 MAP7D1 MAPKAP1 MBNL1 MBP MCL1 MCM7 MCUB MDFIC MDH1 MDM4 MEA1 MED15 METTL8 MFNG MGST3 MICAL2 MICOS10 MID1IP1 MIDEAS MIF MIS18A MIS18BP1 MKI67 MMAB MND1 MORF4L2 MPRIP MPST MRPL11 MRPL14 MRPL3 MRPL51 MRTO4 MSI2 MSN MT1E MT1F MT1X MT2A MTERF4 MTHFD2 MVP MXD3 MYB MYBL2 MYC MYDGF MYH9 MYL12A MYL12B MYL5 MYL6 MYL6B MYO1F MYO1G NACA NAMPT NAP1L1 NAP1L4 NAPRT NARF NCALD NCAPD2 NCAPD3 NCAPG NCAPG2 NCAPH NCAPH2 NCF4 NCOA1 NCR3 NDC80 NDFIP1 NDFIP2 NDUFA12 NDUFA2 NDUFA6 NDUFAF3 NDUFAF8 NDUFB2 NDUFB6 NDUFB7 NDUFB8 NDUFB9 NDUFC1 NDUFS5 NDUFS6 NDUFV2 NEDD8 NEK1 NFE2L3 NFKB2 NFKBIA NFKBIE NHERF1 NIBAN1 NINJ1 NKG7 NME4 NME7 NMRK1 NMT2 NOB1 NOLC1 NOP10 NOP16 NOP53 NOP56 NOSIP NPC2 NPM1 NPM3 NR3C1 NSA2 NSD2 NSMCE1 NTPCR NUCB2 NUCKS1 NUCLEOLIN NUDT1 NUDT2 NUF2 NUSAP1 NUTF2 OAZ1 OCIAD2 ODC1 OPTN ORAI2 ORC6 OSBPL8 OSM OST4 OSTF1 OXLD1 P2RY8 PABPC1 PAICS PARK7 PARPBP PARVG PASK PAXX PBK PBXIP1 PCBP1 PCED1B PCLAF PCNA PCNT PDCD4 PDE6G PDLIM2 PEBP1 PFDN5 PFKP PFN1 PGAM1 PGK1 PGM1 PGM2L1 PHACTR2 PHF19 PHF6 PHGDH PHKG1 PHLDA1 PHPT1 PIF1 PIK3IP1 PIM1 PIM2 PIM3 PIP4K2A PITPNC1 PKM PLAC8 PLEKHO1 PLGRKT PLIN2 PLIN3 PLK1 PLK3 PLP2 PMAIP1 PNRC1 PNRC2 POLE4 POLR2H POLR2K POLR2L POU2F2 PPA1 PPAN PPDPF PPFIBP1 PPIA PPIB PPP1CA PPP1CB PPP1CC PPP1R14B PPP1R18 PPP1R2 PPP2R5C PRC1 PRDM1 PRDX1 PRDX2 PRDX3 PRDX4 PRF1 PRKCB PRKCSH PRKRIP1 PRKX PRMT1 PRMT2 PRR11 PRR13 PRR5 PRXL2A PSAT1 PSIP1 PSMA2 PSMA4 PSMA5 PSMA7 PSMB1 PSMB2 PSMB6 PSMB8 PSMB9 PSMD7 PSMD8 PSME1 PSME2 PTGER2 PTGER4 PTMA PTMS PTP4A2 PTPN22 PTPN6 PTPN7 PTPRN2 PTTG1 PXMP2 PYCARD PYHIN1 QRSL1 RAB11FIP1 RAB29 RAB33A RAB37 RAB38 RAC2 RACGAP1 RACK1 RAD21 RAD51AP1 RALY RAMP1 RAN RASA3 RASGRP2 RASSF3 RBL2 RBM17 RBM3 RBMS1 RBPJ RCBTB2 RDX REEP4 REEP5 REG4 REL RELB RESF1 REXO2 RFLNB RFTN1 RFX5 RGCC RGL4 RGS1 RGS10 RGS14 RGS19 RHNO1 RHOC RHOF RHOH RILPL2 RIN3 RIPOR2 RMI2 RNASEH2A RNASEH2B RNASEH2C RNF125 RNF149 RNF157 RNF167 RNF187 RNF19A RNF213 RNF5 RORA RPA3 RPL10 RPL10A RPL11 RPL12 RPL13 RPL13A RPL14 RPL15 RPL17 RPL18 RPL18A RPL19 RPL21 RPL22 RPL22L1 RPL23 RPL23A RPL24 RPL26 RPL27 RPL27A RPL28 RPL29 RPL3 RPL30 RPL31 RPL32 RPL34 RPL35 RPL35A RPL36 RPL36A RPL36AL RPL37 RPL37A RPL38 RPL39 RPL39L RPL4 RPL41 RPL5 RPL6 RPL7 RPL7A RPL8 RPL9 RPLP0 RPLP1 RPLP2 RPS10 RPS11 RPS12 RPS13 RPS14 RPS15 RPS15A RPS16 RPS17 RPS18 RPS19 RPS19BP1 RPS2 RPS20 RPS21 RPS23 RPS24 RPS25 RPS26 RPS27 RPS27A RPS27L RPS28 RPS29 RPS3A RPS4X RPS5 RPS6 RPS7 RPS8 RPS9 RPSA RRAS2 RRM1 RRM2 RRP1B RRP7A RRS1 RSL1D1 RSL24D1 RUNX3 RYBP S100A10 S100A11 S100A4 S100A6 S1PR1 S1PR4 SAC3D1 SAE1 SAMD3 SAMHD1 SAMSN1 SAP30 SARAF SATB1 SCD SCML4 SCRN2 SDF2L1 SEC11C SEC22B SEC61B SEC61G SELENOH SELENOW SELL SELPLG SEM1 SEPTIN11 SEPTIN6 SEPTIN7 SEPTIN9 SERF2 SERINC5 SERP1 SERPINB6 SERPINB9 SESN3 SET SF3B6 SFPQ SFT2D1 SFXN1 SGO1 SGO2 SH2D1A SH2D2A SH3BGRL3 SH3BP1 SH3BP5 SH3KBP1 SHCBP1 SIAH2 SIRAL2 SIRPG SIT1 SIVA1 SKA2 SKIL SKP1 SLA SLAMF1 SLAMF7 SLBP SLC16A3 SLC1A4 SLC1A5 SLC25A3 SLC25A36 SLC25A46 SLC25A5 SLC25A6 SLC39A10 SLC3A2 SLC43A3 SLC4A7 SLC75A1 SLFN5 SLIRP SMAP2 SMARCA2 SMC1A SMC2 SMC3 SMC4 SMCHD1 SMCO4 SMDT1 SMS SNF8 SNRNP25 SNRPA SNRPB SNRPC SNRPD2 SNRPF SNRPG SNX10 SNX18 SNX20 SNX9 SOCS1 SOD1 SORL1 SOS1 SOX4 SP140 SPC25 SPDL1 SPINT2 SPN SPOCK2 SPTBN1 SQLE SQOR SQSTM1 SRGAP3 SRGN SRM SRP14 SRP9 SRRM2 SRSF2 SRSF3 SRSF7 SSB SSR2 SSR4 STAG3 STAM STAT1 STAT3 STK17A STK17B STK38 STK4 STMN1 STMN3 SUB1 SUMO1 SUN2 SUPT4H1 SUSD3 SYNE2 SYNGR2 SYNRG SYPL1 SYTL2 TACC3 TADA3 TAF7 TAGAP TAGLN2 TALDO1 TAP1 TARS3 TASL TAX1BP1 TBC1D10C TBC1D4 TBL1XR1 TC2N TCF19 TCF7 TCTN3 TECR TEDC1 TESC TEX264 TEX30 TFRC TGFB1 THEM4 THEMIS2 THOC3 THRAP3 TIAM1 TIFA TIGIT TIMD4 TIMM10 TIMM13 TIMM8B TIMP1 TIPE2 TK1 TKT TLE3 TLE5 TLK1 TLN1 TMA7 TMBIM6 TMEM106C TMEM120A TMEM120B TMEM123 TMEM14B TMEM204 TMEM230 TMEM243 TMEM59 TMEM63A TMEM71 TMIGD2 TMPO TMSB10 TMSB4X TMX4 TNFAIP8 TNFRSF18 TNFRSF1B TNFRSF4 TNFSF10 TNFSF14 TNIK TNIP1 TNIP2 TOMM40 TOMM7 TOP2A TOPBP1 TOX2 TPGS2 TPI1 TPM3 TPM4 TPP2 TPRG1 TPST2 TPT1 TPX2 TRABD TRABD2A TRADD TRAF1 TRAF3IP3 TRAF4 TRAPPC1 TRAT1 TRERF1 TRIAP1 TRIB2 TRIM14 TRIM59 TROAP TSPAN32 TSPAN5 TSPO TSPYL1 TTC39C TTF2 TTN TUBA1A TUBA1B TUBA1C TUBA4A TUBB TUBB4B TUBG1 TXK TXN TXNIP TYMS UBA52 UBALD2 UBASH3B UBB UBC UBE2C UBE2F UBE2M UBE2S UBE2T UBL5 UBXN1 UCP2 UGP2 UNC119 UPP1 UQCR10 UQCRH UQCRQ USP1 UTS2 VAMP5 VAMP8 VDAC1 VIM VOPP1 VPS29 VSIR WARS1 WDR1 WDR43 WDR54 WDR76 WSB1 WSB2 WTAP XAF1 XBP1 XCL1 XCL2 XRCC6 XRRA1 YBX1 YBX3 YEATS4 YPEL1 YWHAB YWHAE YWHAH YWHAQ YWHAZ ZBED2 ZBTB32 ZC3H12D ZC3H7A ZCRB1 ZDHHC12 ZFP36 ZFP36L1 ZFP36L2 ZNF281 ZNF292 ZNF580 ZNF581 ZNF593 ZNF706 ZWINT ZYX
Column: 41592_2023_2017_MOESM14_ESM.xlsx-Extended_Data_Fig_7a_T_cells-geneID
Caption: **Source data**  Statistical source data

Genes (1394): ABHD6 ACAP3 ACAT2 ACOT7 ACTB ACTC1 ACTG1 ACTR10 ACTR6 ADAM11 ADARB1 ADH5 ADISSP ADNP ADPRHL1 AFAP1 AGAP1 AGPAT2 AGT AK1 AKAP12 AKAP9 AKR1B1 AKR1C1 ALCAM ALDOA ANAPC11 ANAPC5 ANK2 ANK3 ANP32A ANP32B ANP32E ANXA6 AP2M1 AP2S1 APLP1 APLP2 APMAP APP APRT ARB2A ARF4 ARGLU1 ARID3A ARID4A ARL3 ARL4C ARL6IP1 ARL6IP5 ARPC1A ARPC2 ARPC5 ARPP21 ASH1L ASIC1 ASIC4 ASMTL ASNS ATAD2B ATE1 ATF4 ATG3 ATOX1 ATP1B1 ATP1B3 ATP2B1 ATP2B4 ATP5F1A ATP5F1B ATP5F1C ATP5F1E ATP5IF1 ATP5MC1 ATP5MC2 ATP5MC3 ATP5ME ATP5MF ATP5MG ATP5MJ ATP5MK ATP5PB ATP5PD ATP5PF ATP5PO ATP6AP1 ATP6AP2 ATP6V0B ATP6V0D1 ATP6V0E2 ATP6V1F ATP6V1G1 ATP6V1G2 ATXN10 ATXN2 AURKAIP1 AUTS2 B2M B3GAT2 BAALC BAD BAG1 BAHCC1 BAIAP2 BANF1 BASP1 BAZ1A BAZ2B BBLN BCAP31 BCAT1 BCL7A BEX1 BEX2 BEX3 BICD1 BLCAP BLOC1S1 BLVRA BOLA3 BRK1 BSDC1 BSG BTBD17 BTF3 BTG3 BTN2A2 C12orf57 C12orf75 C12orf76 C14orf132 C1D C1QBP C1orf122 C1orf21 C1orf52 C1orf53 C1orf54 CA11 CACNA1A CACNB3 CACYBP CADM1 CALD1 CALM1 CALM2 CALM3 CALR CALY CAMK2B CAMK2D CAMK2N1 CAND1 CANX CAP2 CAPN10 CAPNS1 CARD19 CASP3 CBLB CBLN1 CBX1 CBX3 CBX5 CCDC167 CCDC184 CCDC28B CCDC85B CCDC92 CCER2 CCNB1IP1 CCNI CCNY CCPG1 CCT2 CCT5 CCT7 CCT8 CD151 CD163L1 CD24 CD320 CD47 CD63 CDC42 CDC42EP3 CDK2AP2 CDK4 CDKN1C CDKN2D CDO1 CDV3 CELF4 CENPF CENPW CEP85L CERT1 CFAP251 CFAP298 CFAP36 CFL1 CHCHD1 CHCHD2 CHD2 CHD3 CHD7 CHGB CHMP2A CHMP5 CHN1 CHRNA1 CIAO2B CIRBP CISD1 CKB CKS1B CKS2 CLIC1 CLIC4 CLTA CMAS CMSS1 CMTM7 CNBP CNOT2 CNPY2 CNST CNTFR CNTN1 CNTN2 CNTNAP3B COA3 COMMD6 COPS3 COPS6 COPS9 CORO1C COX14 COX17 COX20 COX4I1 COX5A COX5B COX6A1 COX6B1 COX6C COX7A2 COX7A2L COX7B COX7C COX8A COXFA4 CPLX1 CPLX2 CPNE3 CRABP2 CRELD2 CRIP2 CRMP1 CSNK2B CSRP2 CST3 CSTB CTHRC1 CTNND1 CTSL CUTA CXXC4 CXXC5 CYB5A CYB5R3 CYCS DAD1 DAP3 DAZAP2 DBI DBN1 DCC DCTN2 DCTN3 DCTPP1 DCX DCXR DDAH2 DDIT3 DDOST DDRGK1 DDT DDX1 DDX21 DDX24 DDX5 DEF8 DEK DENR DGUOK DHCR24 DHCR7 DHPS DHRS7 DKC1 DMAC1 DNAJA1 DNAJB11 DNAJC12 DNAJC15 DNER DNM1 DOC2B DPF2 DPY30 DPYSL2 DPYSL3 DPYSL5 DRAXIN DSTN DSTYK DUOX1 DYNC1H1 DYNC1I2 DYNLL1 DYNLRB1 DYNLT1 DYNLT2B DYRK2 EBF1 EBF2 EBF3 EBP ECH1 ECHS1 EDF1 EEF1A1 EEF1B2 EEF2 EFNA3 EFNA5 EFNB2 EFNB3 EFR3B EGFL7 EI24 EID1 EIF1 EIF2AK4 EIF2S2 EIF3D EIF3E EIF3F EIF3H EIF3J EIF3K EIF3L EIF3M EIF4A2 EIF4A3 EIF4EBP1 EIF5A ELAVL2 ELAVL3 ELAVL4 ELOB ELOC ELOVL4 EMC3 EMC4 EMC7 EMP2 EMP3 EMX2 ENC1 ENO1 ENO3 ENY2 EPB41 EPB41L3 EPHB2 EPHX1 EPRS1 EPS8L1 ERF ERH ERP29 ESD ETFB ETV1 EZR FABP3 FABP5 FAM107B FAM110A FAM131C FAM13A FAM171B FAM216A FAM221A FAM229B FAM78B FAU FBL FBRSL1 FBXO2 FBXO32 FDFT1 FDPS FDX2 FER FEZ1 FIBP FIS1 FKBP1A FKBP1B FKBP2 FKBP3 FLOT1 FMC1 FNBP1L FNDC5 FRMD4B FSCN1 FTH1 FTL FXYD1 FXYD6 FXYD7 FZD1 G6PC3 G6PD GABARAPL1 GABARAPL2 GABBR2 GADD45A GADD45G GADD45GIP1 GAL GALNT2 GAP43 GAPDH GCSH GDAP1 GDAP1L1 GDF11 GET1 GGCT GGH GHITM GLCCI1 GLIPR2 GLRX GNAI2 GNAS GNG3 GNG4 GNG5 GNG8 GNL3 GPAA1 GPANK1 GPM6A GPM6B GPR153 GPR155 GPR162 GPRC5C GPRIN3 GPX1 GPX4 GRIA2 GRINA GRM4 GSE1 GSTM3 GSTP1 GTF2A2 GTF2H5 GTF3A GTPBP4 GUK1 GYPC H2AC25 H2AC6 H2AZ1 H2BC21 H2BC5 H3-3A H3-3B H4C3 HACD3 HAX1 HCFC1R1 HDAC2 HDAC5 HDDC2 HEBP2 HECTD4 HES6 HIGD2A HIKESHI HINT1 HINT2 HIP1 HLA-A HMGA1 HMGB1 HMGB2 HMGN2 HNRNPA1 HNRNPA2B1 HNRNPA3 HNRNPC HNRNPDL HNRNPU HOMER3 HPCA HRC HS3ST1 HSBP1 HSD11B1L HSD17B10 HSD17B11 HSP90AA1 HSP90AB1 HSP90B1 HSPA5 HSPA8 HSPB1 HSPD1 HSPE1 IARS1 ICA1 ID2 ID4 IDH2 IDI1 IER2 IFT25 IFT57 IGDCC3 IGFBP2 IGFBP5 ILF2 ILK IMMP1L IMPDH2 INAFM1 INHBE INSIG1 INSM1 IPO5 IQCK IQSEC1 IRF2BP2 IRX2 ISCU ISOC2 ITGAE ITGB1BP1 ITM2B ITM2C JPH4 JPT1 JUN JUND KCNIP2 KCTD17 KDELR1 KDM5A KIAA2013 KIF19 KIF1A KIF21A KIF5B KIF5C KLF7 KLHL35 KLHL9 KPNA2 KPNA5 KPNB1 KRTCAP2 LAGE3 LAMTOR2 LAMTOR4 LAMTOR5 LANCL2 LAPTM4A LAPTM4B LDHA LDHB LETMD1 LGALS3BP LGI4 LHX9 LIMA1 LINGO1 LLPH LMAN2 LMBR1L LMO4 LOXL1 LRRFIP1 LSM3 LSM4 LSM5 LSM6 LSM7 LUC7L3 LURAP1L LY6E LYAR MAB21L1 MAB21L2 MACROH2A1 MAGED2 MAGOHB MANF MAP1A MAP1B MAP1LC3B MAP2 MAP3K13 MAPRE2 MARCKSL1 MCRIP1 MCRS1 MCTS1 MDFI MDGA1 MDH1 MDH2 MDK MEAF6 MECP2 MEF2C MEOX2 METAP2 METRN METTL26 MEX3A MFAP2 MFAP4 MFNG MGST2 MGST3 MICOS10 MID1 MIEN1 MIF MLF2 MLLT11 MLXIP MMAB MMP24OS MNAT1 MORF4L1 MORF4L2 MPC2 MPST MRPL14 MRPL20 MRPL27 MRPL3 MRPL33 MRPL41 MRPL42 MRPL51 MRPL52 MRPS21 MRPS6 MSRB2 MT1F MT1X MTHFD2 MTPN MTRF1L MTX2 MXRA7 MXRA8 MYCBP2 MYH9 MYL1 MYL12A MYL12B MYL6 MYL6B MYO10 MZT2A MZT2B NAA38 NACA NAP1L1 NAPA NASP NAV1 NAV2 NBDY NBEA NCAM1 NCOA1 NDFIP1 NDUFA1 NDUFA11 NDUFA12 NDUFA13 NDUFA2 NDUFA3 NDUFA5 NDUFA6 NDUFA7 NDUFA8 NDUFAB1 NDUFAF2 NDUFAF3 NDUFB1 NDUFB10 NDUFB11 NDUFB2 NDUFB3 NDUFB4 NDUFB6 NDUFB7 NDUFB8 NDUFB9 NDUFC1 NDUFC2 NDUFS2 NDUFS4 NDUFS5 NDUFS6 NDUFS7 NDUFS8 NDUFV1 NDUFV2 NECAB3 NECTIN2 NEDD1 NEDD8 NEFL NEFM NES NEUROD1 NEUROD4 NEUROG1 NFIB NFU1 NGFR NHLH1 NHLH2 NHP2 NICOL1 NINJ1 NKAIN1 NKAIN3 NKAIN4 NMB NME1 NME3 NME4 NOP10 NOP16 NOP53 NOS1AP NOVA1 NPM1 NPM3 NR2F1 NR3C1 NRDC NREP NRG1 NRIP1 NRN1 NRP2 NRXN1 NSDHL NSG1 NSG2 NTF3 NTMT1 NUCKS1 NUCLEOLIN NUDC NUDT14 NUDT16L1 NUTF2 NXN OAZ1 OCIAD1 OGFRL1 OLFM1 ONECUT2 OSBPL8 OST4 PA2G4 PABPC1 PABPC4 PAFAH1B3 PAICS PAPSS1 PARK7 PARM1 PATZ1 PBX1 PBX3 PCBP2 PCBP3 PCBP4 PCDH17 PCDH9 PCM1 PCMT1 PCP4 PCSK1N PDCD5 PDE9A PDHA1 PDHB PDIA3 PDIA6 PDLIM4 PDLIM7 PDRG1 PEBP1 PEG10 PELI2 PEPD PET100 PFDN1 PFDN2 PFDN4 PFDN5 PFDN6 PFN1 PGAM1 PGF PGK1 PGRMC1 PHB1 PHGDH PHLDA1 PHPT1 PIERCE2 PIN1 PKIG PKM PKP4 PLBD2 PLEKHA5 PLTP PMEL PMPCA PNISR PNN POLE4 POLR2F POLR2I POLR2J POLR2K POLR2L POLR3K POMP PON2 POU2F2 POU3F1 POU3F4 POU4F1 PPA1 PPDPF PPFIA2 PPHLN1 PPIA PPIB PPP1CA PPP1R14A PPP1R17 PPP1R1A PPP1R1C PPP1R27 PPP1R7 PPP4C PRDX1 PRDX2 PRDX4 PRDX5 PRELID1 PREX1 PRKCZ PRKG2 PRMT1 PRPH PRR13 PRR4 PRR5 PRXL2A PSAP PSENEN PSMA3 PSMA4 PSMA7 PSMB1 PSMB2 PSMB3 PSMB7 PSMC2 PSMC5 PSMD11 PSMD13 PSMD4 PSMD6 PSMD7 PSME2 PTGDS PTGES3 PTH2 PTMA PTMS PTPRD PTPRF PTPRG PTTG1 PUF60 PXMP2 PYCR1 QARS1 QPRT QTRT1 RAB13 RAB1A RAB26 RAB2A RAB31 RAB3A RAB4B RAB7A RABAC1 RABGAP1 RACK1 RAI14 RALGPS2 RAN RANBP1 RAPGEF1 RBFOX2 RBFOX3 RBM25 RBM3 RBMX RBP1 RBPJ RBX1 RCN1 RCN2 REC8 REEP1 REM2 RERE REXO2 RGMB RGS10 RGS16 RHBDL3 RHOC RIPOR2 RITA1 RMC1 RNASEH2C RND2 RND3 RNF213 RNF5 RNF7 RNH1 ROBO1 ROMO1 RPA3 RPL10 RPL10A RPL11 RPL12 RPL13 RPL13A RPL14 RPL15 RPL17 RPL18 RPL18A RPL19 RPL21 RPL22 RPL22L1 RPL23 RPL23A RPL24 RPL26 RPL27 RPL27A RPL28 RPL29 RPL3 RPL30 RPL31 RPL32 RPL34 RPL35 RPL35A RPL36 RPL36A RPL36AL RPL37 RPL37A RPL38 RPL39 RPL4 RPL41 RPL5 RPL6 RPL7 RPL7A RPL8 RPL9 RPLP0 RPLP1 RPLP2 RPN2 RPRM RPS10 RPS11 RPS12 RPS13 RPS14 RPS15 RPS15A RPS16 RPS17 RPS18 RPS19 RPS19BP1 RPS2 RPS20 RPS21 RPS23 RPS24 RPS25 RPS26 RPS27 RPS27A RPS28 RPS29 RPS3 RPS3A RPS4X RPS5 RPS6 RPS7 RPS8 RPS9 RPSA RRAGA RSF1 RTL8C RTN1 RTN3 RTN4 RTN4R RTRAF RUFY3 RUNX1T1 RYR2 S100A13 S100A6 SACS SAP18 SAT1 SAT2 SATB1 SBK1 SCAF1 SCAF11 SCD SCD5 SCG2 SCG3 SCG5 SCHIP1 SCN3A SCN9A SCRN1 SDCBP SEC11A SEC11C SEC61B SEC61G SEC63 SELENOF SELENOH SELENOK SELENOM SELENON SELENOS SELENOW SEM1 SEMA6A SEMA6D SEPTIN11 SEPTIN6 SEPTIN7 SERBP1 SERF2 SERPINF1 SERPING1 SERPINI1 SET SETD5 SEZ6L SF3B2 SF3B5 SF3B6 SH3BGRL3 SH3PXD2A SHC1 SHD SHF SIX1 SIX3 SKA2 SKIDA1 SKP1 SLC16A1 SLC17A6 SLC25A3 SLC25A6 SLC5A3 SLC6A15 SLC75A1 SLCO3A1 SLF1 SLIRP SLK SLX9 SMAD9 SMARCA5 SMARCC2 SMARCD1 SMC4 SMDT1 SMIM10L1 SMIM18 SMIM29 SNAP25 SNCA SNCG SNN SNRNP70 SNRPB SNRPB2 SNRPD1 SNRPD2 SNRPE SNRPF SNRPG SNRPN SNTG1 SNU13 SNX3 SOBP SOCS2 SOD1 SORBS2 SOX11 SOX4 SPARC SPATS2 SPATS2L SPCS1 SPCS2 SPON2 SQLE SRGAP1 SRGAP2B SRGAP3 SRI SRP14 SRRM2 SRRM4 SRSF2 SRSF3 SRSF7 SRSF9 SS18L2 SSB SSBP1 SSR4 SST SSTR2 ST18 ST3GAL2 ST3GAL5 ST8SIA2 STMN1 STMN2 STMN4 STMP1 STRAP STX1A SUB1 SUDS3 SUMO1 SUMO2 SUPT4H1 SVBP SVIP SYP SYT1 SYT11 SYT7 TACC2 TAFA5 TAGLN2 TAGLN3 TALDO1 TAOK3 TARS1 TBC1D16 TBCA TBCB TCEAL7 TCEAL8 TCF12 TCF4 TCP1 TCP10L TDG TEAD2 TECR TERF2IP TFDP2 THOC7 THSD7A THSD7B TIMM10 TIMM13 TIMM17B TIMM8B TIMP2 TLCD3B TLE1 TLE4 TLE5 TM7SF2 TMA7 TMBIM6 TMED2 TMEM106C TMEM11 TMEM120B TMEM132A TMEM147 TMEM14A TMEM158 TMEM163 TMEM230 TMEM256 TMEM258 TMEM50A TMEM59 TMEM97 TMSB10 TMSB15A TMSB4X TMX2 TNC TNFRSF19 TNIK TNNC2 TNNI1 TOMM20 TP53I11 TP53INP2 TPD52 TPGS2 TPI1 TPM2 TPM3 TPM4 TPPP3 TPT1 TRAPPC1 TRAPPC6A TRIM9 TRIR TRMT112 TRMT9B TSC22D1 TSC22D2 TSFM TSG101 TSPAN13 TSPAN18 TSPAN3 TTC14 TTC3 TTC9B TTLL7 TTYH2 TUBA1A TUBA1B TUBA4A TUBB TUBB2A TUBB2B TUBB3 TUBB4A TUBB4B TUFM TUSC3 TXN TXNDC17 TXNIP TXNL1 UBA52 UBC UBE2E3 UBE2L6 UBE2N UBE2S UBL5 UBXN1 UCHL1 UFD1 UQCC2 UQCC5 UQCC6 UQCR10 UQCR11 UQCRB UQCRC1 UQCRC2 UQCRH UQCRQ VAMP2 VAPA VASH2 VAT1 VAV2 VCAN VCL VDAC1 VDAC2 VDAC3 VEGFD VEZT VKORC1 VPS29 VPS51 VSTM2A WBP11 WDFY2 WDR1 WDR83OS WFIKKN1 WLS WSB1 XBP1 XKR7 YAF2 YARS1 YBX1 YIF1A YIPF3 YTHDF3 YWHAE YWHAG YWHAQ YWHAZ ZBTB18 ZCRB1 ZEB1 ZEB2 ZFHX4 ZFR2 ZIC1 ZIC2 ZIC4 ZNF22 ZNF24 ZNF385A ZNF428 ZNF462 ZNF608 ZNF83 ZNHIT1 ZNHIT3 ZRANB2 ZYX
Column: 41592_2023_2017_MOESM14_ESM.xlsx-Extended_Data_Fig_7b_LUHMES-geneID
Caption: **Source data**  Statistical source data

Paper: PMC10630124 (part 1 of 2)
